Paper: PMC5702565
Source: Rummagene, which extracts columns of genes from supplementary tables. Genes are given as human symbols even where the study used another organism, and not in the table's order.

Column: MGG3-5-720-s001.docx-1-Gene
Caption: platforms. PCR and Sanger sequencing was used to validate mutations detected by WES (Table **S1**)  Figure S1. MBL2 mRNA expression in fetal membrane samples from normal term pregnancy. Table S1. Primers used for mutation verification by DNA sequence analysis. Table S2. iPLEX genotyping design. Table S3. Predicted damaging SNPs in innate immunity genes  Click here for additional data file
Genes (6): CARD6, CARD8, MBL2, NLRP10, NLRP12, NOD2
